Source: Rummagene, which extracts columns of genes from supplementary tables. Genes are given as human symbols even where the study used another organism, and not in the table's order.

Genes (70): TYK2, IL2, AP4B1, ARID5B, IL12RB2, ICAM3, ETV7, FLI1, ILF3, LIMK1, RASGRP1, SH2B3, PRR12, UBE2L3, BLK, HLA-DQB1, IL2RA, PTTG1, PLCL1, WDFY4, DGKQ, NCF2, FCGR2A, IL6R, TNIP1, MED1, SPRED2, CD40, HCFC1, PTPRC, HLA-DQA2, HLA-DQA1, IRF8, EOMES, CD28, PTPN22, IL21, ABHD6, TAGAP, YDJC, IRF5, TSBP1, IKZF3, RTKN2, TNFSF4, PTPN11, BACH2, HLA-B, ATG5, CLNK, FCGR2B, HLA-DRB1, ETS1, COG6, TNFAIP3, OLIG3, NAB1, AHNAK2, LBH, TMEM187, DNASE1L3, STAT4, GSDMB, TNPO3, JAZF1, DDX6, IRAK1, RAD51B, GATA3, PXK
Column: Data_Sheet_1.docx-0-gene
Caption: SLE, and discovered a number of shared single nucleotide polymorphisms (SNPs) associated with them (**Supplementary Table 1**)  Click here for additional data file

Genes (62): MAGI3, CLIP2, SH2B1, PUS10, EEF1AKMT3, CCDC116, FCRL3, IRF5, TYK2, ITPR3, BOLA2, C1QTNF6, DCPS, SPATA31F1, TMED5, RNF40, PDHB, IKZF4, ORMDL3, LPCAT2, PSTPIP1, INPP1, GATC, ILRUN, ICAM5, TSFM, SUOX, RPS26, DAP, TM6SF2, KYAT3, CCDC18, TUFM, RPS10, CEP43, XPNPEP3, PADI4, PLEKHA1, LEMD2, RFTN2, INPP5B, PROS1, SCGN, SLC10A4, SNRPE, PPIP5K2, CORO1A, KCNH4, FADS2, BAK1, LCN2, PPP1R14B, SHPK, OR5K2, ABT1, RAB5C, COG6, PSD4, CD40, TOMM40, RSBN1, CILP2
Column: Data_Sheet_1.docx-3-Gene
Caption: SLE, and discovered a number of shared single nucleotide polymorphisms (SNPs) associated with them (**Supplementary Table 1**)  Click here for additional data file

Genes (28): ZNF843, ICAM5, PDHB, HRAS, SNRPC, CLIP2, ITPR3, PLEKHJ1, INPP1, PXK, BTN2A2, UBE2L3, SKP1, TCP11, TMEM80, NAB1, TAF11, CCDC116, BLTP3A, IRF5, TYK2, OR5K2, CD44, FUS, BTN3A3, YDJC, MAGI3, INPP5B
Column: Data_Sheet_1.docx-4-Gene
Caption: SLE, and discovered a number of shared single nucleotide polymorphisms (SNPs) associated with them (**Supplementary Table 1**)  Click here for additional data file

Genes (11): INPP1, ICAM5, CCDC116, CLIP2, INPP5B, MAGI3, ITPR3, PDHB, IRF5, OR5K2, TYK2
Column: fgene-12-656545.nxml--Gene
Caption: the two diseases jointly using cFDR and show the results of association signals in **Table 1**  Potential pleiotropic genes associated with RA and SLE identified by ccFDRINPP5BOR5K2RP11-2C24.5CTD-3105H18.4MAGI3INPP1PDHBITPR3CLIP2IRF5ICAM5TYK2CCDC116RP11-387H17.4

Paper: PMC8012913
